Paper: PMC11119511
Gene lists read by software from the paper's tables and supplementary files (Rummagene). Names were converted to human gene symbols, whatever the organism studied; row order is not kept.

Column: mmc1.pdf-0-Gene_name
Genes (26): AASDHPPT, ACVR2B, ATP8B4, CAMSAP2, CENPP, DNMT3A, DUSP18, FAM167A, GPATCH2L, HBEGF, IGF1R, MAPK1, MYLK, MYO9A, NAA50, NDUFB9, NFAT5, NR6A1, PDHB, RFFL, SERINC4, SPRY4, TAOK1, TRIM44, UBE2V2, ZFHX3

Column: mmc1.pdf-1-Unnamed_0
Genes (17): ABCG2, ASXL2, CBX5, DLC1, FGF14, GATA6, INPP5F, MARCKS, MOB1B, MTF2, NPR3, PAQR9, SLITRK4, SRP19, TC2N, UBXN2B, ZPR1
